Paper: PMC3554677
Source: Rummagene, which extracts columns of genes from supplementary tables. Genes are given as human symbols even where the study used another organism, and not in the table's order.

Column: pone.0054967.s001.xlsx-TableS1-Unnamed_4; pone.0054967.s002.xlsx-TableS2-Unnamed_1
Caption: used for SNP-probe pair selection (Figure 1) generated 1,554 pairs, which are listed in **Table S1**  Significant SNP-probe pairs. The SNP-probe pair selection procedure generated 1,554 significant pairs, consisted of 1,153 SNPs, defined as eQTL SNPs, and 185 probes.(XLSX)  Click here for additional data file
Genes (103): SCD5, ZNF641, SRSF9, POLR2J3, HBZ, GGACT, BTNL3, ACCS, KDELR2, DIP2B, HLA-DRB5, SERPINB9, MIER3, RNF169, MXRA7, STAT6, DCLRE1B, XKR3, SLC67A2, TSGA10, MYOM2, ZMYND10, ACER3, SLC12A7, KRTAP5-8, S100P, ADK, CDK2AP1, RANBP3, POFUT3, HOXA3, XRRA1, NCLN, TM7SF3, TTC32, CRYBB2, POLR2J, TMEM176A, TTLL12, DCP2, HLA-DQA2, FHIT, MYH11, C4BPA, USP36, SIRPB1, TREML4, TMED6, ALDH8A1, METTL27, SETD9, RETN, EIF4EBP2, HPS3, DNAAF11, ATP23, TAP2, ZNF534, ABHD16B, UTS2, ACTA2, ELAPOR1, HLA-DRB1, MICA, FCRL3, PAX8, RSPH3, LYZ, HERC2, CLEC12A, PF4V1, ERO1A, PEX6, LPCAT2, UBR7, IRF5, BICDL2, KDM4C, CLEC4C, NQO2, CYP4V2, MRPL43, MORN4, HLA-DQA1, FNTB, DNM3, BRWD1, DSP, NBPF1, MICB, HLA-DQB1, SCAPER, ERAP2, AMFR, MAN2A2, TMEM176B, GRB14, ELP5, PAM, NCR3, MDGA1, GABBR1, LRRC18

Column: pone.0054967.s001.xlsx-TableS1-Unnamed_12
Genes (198): EML2, CKLF, LRWD1, UBR7, GNMT, BTNL9, SCAPER, RCCD1, MAK16, GAPDH, TNPO3, NAGA, MRPL43, NBEAL2, CMTM1, ALKBH4, KLHDC10, KIF9, ZNF169, PSMG1, BANP, MTRFR, NEU3, HLA-DRA, FCRL3, UNC45A, ERBB3, HBZ, ERAP2, GABBR1, KIF1C, CLDN7, LZTS2, HYAL1, TK2, PHETA2, PAX8, HLA-B, LYZ, TPD52L2, HLA-DRB1, ETHE1, FLVCR1, HYAL2, NT5E, GYG1, ACOX3, HLTF, DVL2, HMGN1, EIF3H, ACTA2, PDZD7, ANKMY2, AP3M1, METTL27, ASB8, LIPT1, ALG1, TRIAP1, SETD9, DIP2B, TAGAP, KLC4, IRF5, LNPEP, MORN4, PEX6, USP36, TTLL12, GGACT, SETD2, NDE1, ERO1A, MYH11, MCC, ACER3, TSGA10, LSMEM2, GATC, BTNL3, B4GALNT3, AMFR, RAB5B, ELAPOR1, CDK2AP1, DDX18, CLEC12A, TMEM182, SEMA3B, EMC2, IQSEC1, HLA-DQA1, RNF169, RPS26, SLF2, S100P, GRB14, SLC2A4, SIRPB1, HERC2, TSPO, C4BPA, ZFP57, TERF2, MIER3, SLC12A7, HLA-DQB1, CLEC12B, CRACD, MICA, CYTH1, VCL, TAP2, RETN, ZNF641, BTNL8, XKR3, TTI2, LPP, JMJD6, IFFO1, HIPK1, ALG12, PSMD5, STAT6, MAP3K1, KDM4C, ACCS, ZNF880, NDUFA6, LIAT1, FHIT, SENP1, CHRDL2, COX6A1, TMEM270, TREML4, C1D, TMED6, WDR35, CYP4V2, AASDH, SEC31A, ALDH8A1, BRWD1, POFUT3, CAGE1, KDELR2, HLA-DPA1, BICDL2, MMP25, FNTB, LPCAT2, BMERB1, MOG, TMEM71, ATP23, DLG4, PHLDB3, PTK7, SNX14, FAS, SBNO1, STIM2, HPS3, OLFML3, ENO3, FBXW2, CLEC2A, FGFR1OP2, WDR25, C1orf105, XRRA1, SLC67A2, HBS1L, SRP72, MYOM2, RIOK1, GRK3, CAMTA2, MAX, LCK, SLC71A2, DCLRE1B, HIP1, MPHOSPH9, KMT5A, CLDN4, ISL2, RSPH3, NQO2, TCF20, SCD5, SLC52A1, FTCDNL1, PHF19, NCR3

Column: pone.0054967.s003.xlsx-Table_S3-Unnamed_1
Caption: the corresponding genes in lymphoblastoid cell lines were calculated and have been shown in **Table S3**  The Pearson’s correlation coefficients between the eQTL SNPs and the expression levels of the corresponding genes in lymphoblastoid cell lines. A positive correlation coefficient indicates that the SNP has a similar effect on expression levels in whole blood and lymphoblastoid cell lines. Of the 86 cis-eQTL SNPs, 34 showed a significantly positive correlation, whereas 13 showed a significantly negative correlation with the expression levels of lymphoblastoid cell lines (FDR-corrected, P<0.05).(XLSX)  Click here for additional data file
Genes (84): STAT6, XRRA1, SIRPB1, KDM4C, CLEC4C, ALDH8A1, BRWD1, HLA-DRB5, POLR2J, DCLRE1B, MAN2A2, SCAPER, TM7SF3, HLA-DQB1, MDGA1, CLEC12A, HOXA3, KDELR2, AMFR, ADK, POFUT3, HPS3, LYZ, S100P, NQO2, FNTB, NCR3, RETN, HLA-DQA2, GABBR1, SERPINB9, CRYBB2, ACTA2, HLA-DQA1, ELAPOR1, ACCS, UTS2, HBZ, CYP4V2, RSPH3, ABHD16B, METTL27, TSGA10, DSP, PAM, DNM3, USP36, GRB14, MORN4, TMEM176B, MRPL43, MICA, FHIT, DNAAF11, MYH11, RANBP3, PF4V1, ATP23, EIF4EBP2, C4BPA, ELP5, ERAP2, ZNF534, HERC2, CDK2AP1, ERO1A, TAP2, FCRL3, DCP2, BTNL3, SCD5, POLR2J3, ZMYND10, MICB, HLA-DRB1, MYOM2, PEX6, UBR7, SRSF9, TMEM176A, ACER3, IRF5, SLC12A7, PAX8

Column: pone.0054967.s004.xlsx-TableS4-Unnamed_5
Caption: sample groups corresponding to P<5.23×10−9 (i.e., Bonferroni-corrected P<0.05) were considered significant. As shown in **Table S4**  The results of the cis -only analysis. The cis-only analysis resulted in 3,883 SNP-probe pairs consisting of 3,161 SNPs and 347 probes.(XLSX)  Click here for additional data file
Genes (295): TAGLN, RPS26, UBR7, KDM4C, MYOM2, TUBB6, ABHD16B, SIRPB1, IGHMBP2, MTHFR, HOXA3, STON1, MYH11, KIF16B, PF4V1, LRRC14, TM7SF3, ERO1A, POFUT3, ATP23, TPP2, ZNFX1, MFN2, HLA-DRB1, SMDT1, POLR2J, SCAPER, ZNF397, LIPC, TEKT2, FCRL3, KNDC1, TMX4, HLA-G, ZNF534, PLGLB1, KLHDC10, COG6, IL18RAP, UGGT1, CLEC12A, NT5C3B, HEBP1, KCNMB4, KLHL18, SLC71A2, CAMK1D, MRPL43, DCLRE1B, BTNL3, TMTC1, LGALS8, CAMKK1, ACTA2, TMEM50A, PANX1, TMPRSS9, ELAPOR1, KDELR2, NLRP2, BOK, CTSW, RNF182, ZNF577, EIF4EBP2, ERAP2, DECR2, FNTB, GAL, PPP2R5E, MAU2, DIP2B, CERK, STOX1, ADARB2, RFWD3, HERC2, NTAQ1, KLHL12, UTS2, CMTM1, DNM3, CAPS, S100P, VASH1, JRK, TFCP2, GRB14, SYNM, SIRAL2, PNMA8A, MARCHF2, ACSM1, SNX7, NHERF1, MAN2A2, MORN4, ADK, STAT6, CEP68, HPS3, CLEC4G, HIP1, TRIT1, PAAF1, GGACT, ELP5, FHIT, KCNK17, CARS2, MICA, PSPH, PRR4, FAM209B, PAPSS1, MTCH2, NQO2, GPR180, CZIB, CLEC12B, ACOX3, SIGLEC12, RFXANK, NHSL3, TREML4, GOLM1, ACCS, ZNF124, SRSF9, GPR20, LGALS9, SLC12A7, DDX17, PPAT, FLCN, RNF169, ADI1, METTL27, HLA-DPB1, SERPINC1, UNC5B, GSTT1, ESD, LRRC8C, FMN1, CBS, LCN8, CLHC1, XKR3, CWC22, MDGA1, NAPSA, CCDC24, HLA-DQA2, ZDHHC2, DCP2, IRF5, NFXL1, PEX14, DIRAS1, AHI1, MXD4, HRK, LGALS2, RNF213, AP3S2, TUBB2A, PIGZ, YBEY, C17orf100, PEX6, SHKBP1, NCR3, RAB15, AKAP10, LYZ, LCLAT1, CDK2AP1, TMEM176B, PASK, FAM149B1, DDX6, THEM4, HLA-DRB5, IP6K2, SHMT1, GABBR1, RNASET2, PLA2G4C, TMED6, NRG1, TOB1, CEACAM21, GALNT6, PAM, DDX11, DOCK2, CORO2A, BRWD1, XRRA1, MICB, MRPL53, AMFR, PAX8, KLRC2, TTC32, SIRPB2, NCLN, FBXL17, GSTM3, PGAP6, CLEC2D, MFSD11, CCDC3, SETD9, ZNF641, FN3KRP, ME3, IRAG1, SCD5, SYNJ2, KDM1B, SMPD2, TMEM121, TESPA1, B3GLCT, TSGA10, C4BPA, NTPCR, IKZF1, RPL23, RETN, INTS6, WDR55, ACER3, HBZ, CLEC4C, MARCO, SLC35F3, GRHPR, MIER3, BICDL2, BTNL8, G3BP1, ZMAT4, SMG5, PITPNC1, TFIP11, MIX23, B4GALT5, HLA-DQB1, SLC5A11, ZMYND10, LPCAT2, TMEM176A, SPG7, TTLL12, ZNF266, ALDH8A1, B4GALNT3, ANK3, MAPK8, GALC, NECTIN2, S100B, TK2, ALG1, SERPINB9, RPP14, RSPH3, FBXO2, SSR1, REEP4, HLA-DQA1, SETD4, CRYBB2, ORMDL1, CYP4V2, DERL1, H4C12, MXRA7, RAB3IP, HEBP2, USP36, DDX43, SLC67A2, DSP, PAQR6, SIDT2, SCIMP, TAP2, MCTP1, TUFM, DNAAF11, ACVRL1
